Source: Rummagene, which extracts columns of genes from supplementary tables. Genes are given as human symbols even where the study used another organism, and not in the table's order.

Genes (131): ARHGEF35 CPA4 FIS1 FAM185A MRPS33 STRA8 STMP1 POLR2J NRF1 SERPINE1 TSC22D4 UBN2 MEPCE FOXP2 TAF6 SMO SAMTOR OR2F1 ADCK2 TAS2R3 WEE2 NDUFA5 WNT2 CLEC5A LAMTOR4 ARHGEF5 CBLL1 METTL2B CTTNBP2 GJC3 AGFG2 EFCAB10 TES ING3 ASB15 KLHDC10 SLC26A5 NDUFB2 DOCK4 PPP1R35 TMEM168 LHFPL3 PNPLA8 ZNF277 MKLN1 MTPN GSTK1 MCM7 UBE2H MDFIC NAMPT CCDC136 MUC17 TRIM4 PODXL KMT2E AP4M1 SND1 FSCN3 FAM3C CCDC71L MEST PCOLCE HIPK2 GPR22 SPDYE6 IFRD1 HILPDA PTN OR2A7 CYREN AKR1B10 CNOT4 MBLAC1 TRIM24 ZSCAN21 PRKAR2B PLOD3 PMPCB EPHB6 SSBP1 PRSS2 CAV2 GRM8 ZNF800 HBP1 CTAGE4 PRSS1 CPED1 AZGP1 POLR2J3 ARMC10 TMEM209 DENND11 CAV1 TPK1 AKR1B1 PTPRZ1 SPDYE2 SLC26A4 UPK3BL1 SLC35B4 TSPAN12 CAPZA2 POP7 TFEC CTAGE6 ORC5 ST7 KCND2 RELN TBXAS1 RINT1 CUX1 KEL NRCAM PUS7 WASL TSPAN33 SRPK2 FAM180A PARP12 LRRC4 LSMEM1 LAMB1 ARF5 COPS6 ZNHIT1 FLNC TMEM139 SYPL1
Column: srep41677-s5.xls-Table_S4-Unnamed_4
Caption: Supplementary Table S4

Paper: PMC5282589
